Source: Rummagene, which extracts columns of genes from supplementary tables. Genes are given as human symbols even where the study used another organism, and not in the table's order.

Genes (112): PIK3AP1, SLC23A2, MCM8, RAPSN, CACNA1C, CTNNA2, INSR, MECOM, RNF220, GOSR2, SIPA1, ATP2B1, CYB561, JAG1, PLCD3, COL4A3, PNPT1, PLEKHA7, DBH, LEPR, MIX23, SYNPO2L, CACNA1D, CDH11, TBX20, PLEKHG1, ADRA2A, HCN4, LMO4, PPIL1, RSPO3, ADRB1, SETBP1, MYH6, ACTBL2, MAP4, ACHE, CACNB2, ULK4, CD46, SH2B3, STAR, ADRB2, ALG10B, FHOD3, KIAA1755, SCN5A, BDKRB2, MYLK4, RASSF3, SLC4A7, ADM, AGTR1, CDC23, NEDD4L, MAPKAP1, RGS6, BCL11A, TP53I11, DGLUCY, ADAMTS9, CDH2, ADCK1, NCAPH, CASZ1, GNAS, CDH6, FGF5, MET, TH, CSNK1G3, HFE, GNG11, EBF1, PPFIA2, PDE3A, ZNF800, GPATCH2, PPARGC1A, SLC35F1, WIPF1, PSMD5, AGT, GNB3, MKLN1, NEO1, MDM4, GCKR, PLCE1, FADS1, SLC39A8, SMOX, CYP11B2, HIVEP3, FRMD4B, KCNK3, NOS3, KLHL42, TRIM36, NDUFA11, ZC3HC1, CYP17A1, LRRC10B, GJA1, SYT10, ELAVL3, MYH11, ZNF652, CABCOCO1, PLEC, ARHGAP24, FGD5
Column: v1.xml-Table_2-Associated_Gene

Paper: PMC5839974
